Gene lists read by software from the paper's tables and supplementary files (Rummagene). Names were converted to human gene symbols, whatever the organism studied; row order is not kept.

Genes (6): IBSP, RUNX2, GAPDH, PTGS2, IL6, DSPP
Column: fchem-08-00161.nxml--Target_gene
Caption: with 0.5 μL cDNA and 200 nM of the primers. Specific primers (listed as **Table 1**)  Primers used for quantitative PCRGAPDHDSPPBSPRUNX2IL-1βIL-6COX-2TNF-α

Paper: PMC7111464
